Paper: PMC10311753
Gene lists read by software from the paper's tables and supplementary files (Rummagene). Names were converted to human gene symbols, whatever the organism studied; row order is not kept.

Column: 13062_2023_390_MOESM1_ESM.docx-2-Gene_Symbol
Caption: The study recruited **1**  Supplementary Material 1
Genes (15): ACTA2 AR BMP2 ELN FOXC1 GAPDH MMP2 MMP9 NFIB RUNX2 S100A4 SOX9 SPP1 TIMP1 TIMP2
